Paper: PMC4882857
Gene lists read by software from the paper's tables and supplementary files (Rummagene). Names were converted to human gene symbols, whatever the organism studied; row order is not kept.

Column: 12931_2016_Article_377.nxml--Gene_name
Caption: tool (https://earray.chem.agilent.com/suredesign/index.htm). In all, 78 target regions including the whole gene sequences of FLCN, TSC**1**  Genomic regions targeted for PSP genesFLCNTSC1chr16:2095990–2138713CBSCOL3A1FBN1SERPINA1
Genes (6): FBN1, COL3A1, FLCN, SERPINA1, TSC1, CBS
